Paper: PMC7937931
Gene lists read by software from the paper's tables and supplementary files (Rummagene). Names were converted to human gene symbols, whatever the organism studied; row order is not kept.

Column: DataSheet_1.csv--Symbol
Caption: of each gene was referred to the document included with the PCR Array kit (**Table S1**)  Click here for additional data file
Genes (89): ABCB1, ABCG2, ACTB, ADAM23, AKT1, APC, AR, ATM, B2M, BAD, BCL2, BIRC5, BRCA1, BRCA2, CCNA1, CCND1, CCND2, CCNE1, CDH1, CDH13, CDK2, CDKN1A, CDKN1C, CDKN2A, CSF1, CST6, CTNNB1, CTSD, EGF, EGFR, ERBB2, ESR1, ESR2, FOXA1, GAPDH, GATA3, GLI1, GRB7, GSTP1, HIC1, HPRT1, ID1, IGF1, IGF1R, IGFBP3, IL6, JUN, KRT18, KRT19, KRT5, KRT8, MAPK1, MAPK3, MAPK8, MGMT, MKI67, MLH1, MMP2, MMP9, MUC1, MYC, NME1, NOTCH1, NR3C1, PGR, PLAU, PRDM2, PTEN, PTGS2, PYCARD, RARB, RASSF1, RB1, RPLP0, SERPINE1, SFN, SFRP1, SLC39A6, SLIT2, SNAI2, SRC, TFF3, TGFB1, THBS1, TP53, TP73, TWIST1, VEGFA, XBP1

Column: fonc-10-603717.nxml--Classification_marker
Caption: angiogenesis and the AKT/PI3K signaling pathway (Fisher’s test: p-value = 0.025 and 0.004, respectively) (**Table 6**)  Gene expression by onset classificationHER2IGF1RPTENRB1SLIT2VEGFAXBP1
Genes (14): AR, EGFR, ERBB2, ESR1, FOXA1, GATA3, GRB7, KRT18, KRT5, KRT8, NOTCH1, SLC39A6, TFF3, XBP1
